Paper: PMC7063218
Source: Rummagene, which extracts columns of genes from supplementary tables. Genes are given as human symbols even where the study used another organism, and not in the table's order.

Column: DM2020-8352809.nxml--Gene
Caption: 17-gene signature (Figure 1). Their gene ID, full name, and function were shown in **Table 1**  The expression differences of the 17 genes in TCGA dataset with SurvExpressP3H1JAK3PTTG1B3GNTL1ARPC3SLC27A2PHOSPHO2SKA1TMEM232SOWAHBCCDC121MARSADH5DVL3CDC14BFBXO3CARS
Genes (16): QTGAL, JAK3, TMEM232, SOWAHB, CCDC121, P3H1, ADH5, PTTG1, SKA1, CARS1, ARPC3, SLC27A2, PHOSPHO2, CDC14B, DVL3, FBXO3
